Paper: PMC11750109
Gene lists read by software from the paper's tables and supplementary files (Rummagene). Names were converted to human gene symbols, whatever the organism studied; row order is not kept.

Column: ppat.1012823.s007.xlsx-3_FG_Enriched_log2_2_3-Gene_Name_or_Symbol
Genes (43): CEP72, CETN1, BRIP1, DLC1, APEX1, ORC2, RSPH9, UMPS, GK, TCP1, EIF5A, RFC5, MAPK1, CCL4, MCM2, NEK3, PPP3R1, HMGB4, CHAF1A, CETN2, MCM5, AK2, HPRT1, PGM1, RFC1, GAPDH, PABPN1, RFC3, TEP1, TP53RK, RFC4, MYCBP, ALYREF, MCM7, CEP135, PRL, FEN1, ALDOB, MCM6, SNRPG, HMGB1, MED22, REEP5

Column: ppat.1012823.s008.xlsx-Data_Processing-Protein_Name
Genes (702): CCDC124, SRP9, DHX9, ADA, DDX39B, AQR, DLC1, HMGB1, NMNAT1, NEK4, ARF1, HSPD1, NUBP1, CEP135, LCMT2, CFAP52, SHPRH, RPL27, RPL21, RFC2, ABCB7, GNPNAT1, SRP19, HPRT1, EIF3D, SEC24B, UPF2, PPOX, DDI1, TRAPPC8, CDC27, KDM1A, UROD, SEC61B, AURKC, ERCC2, RIOK2, RPL37, RPL35, TOMM22, THOC2, GLS, GLTP, EIF3F, BNIP1, YRDC, UBE2I, EXOSC3, DBR1, SNRPD3, GAK, DDX17, HSPE1, EXOSC1, CLP1, SGMS1, PNKP, CCT7, NTF4, SNRNP200, POLR2B, PELO, APEH, ZDHHC9, MDH2, POLR2A, VPS52, CDSN, TRAPPC1, ABCG2, CCT8, CAMLG, BUD13, OAT, SF3B2, ERH, RPF1, PEBP1, VIT, TCF25, EMC7, UQCRH, TAF7, OSBPL2, ZDHHC3, COX17, CLK1, RPL4, UBA2, MIF, SNRPD2, HMGB4, MCM3, RPL34, WTAP, DDX23, RSPH9, SCO1, MPC2, HINT1, CCL19, RPA3, TGFBRAP1, MRPL23, CTPS1, AGXT, HPSE2, SNRPA, SDHA, NCAPD3, MOCS3, ZDHHC5, PNP, KIN, AHSA1, DHX36, TOMM40, PTBP1, ANXA2, KIF11, TP53RK, NPLOC4, OMD, NDC80, FEN1, PTS, LSM1, NAB2, PHB1, GP2, NMD3, UNG, SEC61A1, LSM7, VWA1, SF3B6, EIF3C, EMC3, MCM5, VPS11, CCT4, RPS18, SCD, MPV17, BET1, PSD, RANBP1, HM13, LSG1, CETN3, SPC24, WDR70, GAR1, EIF5A, TRMT112, CPO, EMC8, FBN1, PRPF6, MED4, ORC2, SRP54, CNOT1, SETD7, OLA1, RAD51, TIMM44, AP1M1, HSPA1A, PWP2, GCN1, PIGM, TRA2B, COG2, DPH5, VPS51, EXOSC6, NFU1, EIF3G, CNOT9, EIF3H, PANK1, ISCU, NOP10, MORC1, HAT1, LRR1, GRN, MAGEH1, NUP205, REEP5, EGLN1, ABCB4, SMC1A, NEMF, HDAC2, RER1, DHX38, SMC3, MCM6, PES1, UPF1, MCM8, PRPF19, PABPN1, TSN, UBP1, CTDSP1, AURKA, DDX42, SDHD, PTPA, SKP1, GCG, SNRPG, LSM2, GFM2, PRL, EXOSC4, RPS2, SNRPB2, MBOAT2, USP39, NEK2, EYA1, PDK1, TRMT61A, BCKDHB, CELF2, RPL3, RFC5, AGBL2, SRPRB, ATG7, PRPF3, KRT1, ISCA1, DNAJC5, HACD1, PSMC4, EBNA1BP2, UQCRC1, DDX41, ATXN3, WDR36, SLC25A26, NCAPG2, GET3, APEX1, DNLZ, SF3A2, CEP120, TRAPPC4, BDP1, GMDS, PSMD14, CTU1, CDC20, POLR2F, CFAP57, PIGQ, NCR1, SKA3, EFTUD2, U2AF2, SMC5, PRMT5, SEC13, WDR26, SNRPD1, PDXK, GPAA1, RACK1, CYP24A1, GTF2H3, PABPC3, TIMM50, UMPS, HCCS, WBP1, NCAPH, EIF3L, CDIPT, RPN1, RFC3, TARS1, DPYSL3, CFAP251, RAD50, AK1, XAB2, SART1, WBP11, CCL4, WRN, IMP4, WIPI1, DMC1, DIS3, NIP7, KAT2A, MCM2, CLC, EIF3I, HMGB3, PANK2, PIGL, RFC1, RPS10, EEFSEC, SNRNP40, RPS26, PREB, RBM34, DNMT1, RPS9, NSUN3, MED6, DUSP12, ERCC3, CWC22, LSM3, RAB6A, POLR2J, U2AF1, LYRM4, ELP3, ADSS2, EMC2, CNOT2, RPS24, ROMO1, RPS12, UQCRB, DPH2, DDX60, RPS3A, TRAF3IP2, TOP2A, NOP2, PIKFYVE, OSGEP, PRPF4, MSH6, PIGA, CCT3, SRPK1, RPA1, COX5B, POLR1C, SNRPF, RPS4X, USE1, RNF5, PABPC1, PSMC5, SF3A1, TIMM17A, PARN, PPEF1, PPA1, PRPF31, GLRX, GMPS, TMCO1, SMC2, AIFM1, EIF3E, EMC4, RPS15, SOD2, POLR2H, USP13, TOMM7, ABCE1, UQCRC2, EIF4G1, SAP18, DHODH, CYP19A1, RTCB, PTGES3, WDR12, CTU2, SRSF12, ARFGAP2, USP14, TMEM171, DPM1, CS, ORC4, COX6A1, WDR82, UBE2N, NOP58, AURKB, TRAPPC2, GRWD1, SCFD1, SRP72, EIF5, ZNF335, SYVN1, KDELR1, CHAF1B, CCT5, U2SURP, URM1, NAPRT, MED11, RPS27, CDC5L, SF3B4, UTP15, KRR1, PRPF8, CCT2, FCF1, PSMD3, SACM1L, SMPD2, SRP14, SMARCA1, PEX19, MRE11, RPA2, SKA2, VPS35, ATRX, POLR2C, TEP1, ORC5, CELF1, MED10, ZNG1A, UPF3B, SLC35A2, MED17, BRIP1, SUB1, RAB18, UFD1, YIF1A, DNAAF10, CHMP2A, PROK2, DNM2, SASS6, EMG1, TIMM23, H2BC21, SKA1, GBP2, BUD31, COXFA4, SNRPE, TIMM8A, TCP1, DDX1, GLUD1, POR, NMT1, GK, SLC17A1, PGM1, ATP23, KRI1, CWC15, SAMM50, TBL3, EXOSC10, VPS18, SF3B1, TOP3A, RAB2A, PIGK, DHX15, PEPC, FH, EIF3K, WDR46, CDC50A, ZDHHC2, ALYREF, VMP1, SF3B3, SLU7, CUL1, ARFGAP1, CHAF1A, RBX1, SUPT5H, KMT5A, DCP2, CDC6, TRAPPC3, RPL31, NEK3, EDF1, FLNA, EMC6, RPS21, RRM1, RPS19, COQ5, GCH1, PPCS, DBT, EGLN2, PTH2, EIF4A3, PWP1, SGMS2, VPS45, BCKDHA, VPS26A, CNOT4, RRS1, MED20, COQ3, SOFU1, DGAT1, CIAO1, NUTF2, SF3A3, MBD5, PLRG1, UTP6, FLVCR2, SUPT4H1, EIF3A, SUPT6H, VPS29, MED7, TPRKB, TSR1, POLR3B, MAK16, TGFBR2, SPC25, CPSF3, VPS53, CYP26A1, RPL6, PAIP1, LSM4, SHOC2, KDM1B, MORN1, COG3, SLC5A7, STX16, KRIT1, NSF, BTF3, GTPBP4, SMC4, RCL1, UQCR10, VPS4A, CSE1L, GARS1, GTF2H4, GOT1, PPP3R1, TRMT1, ROM1, CEP72, MAPK1, HAS1, CETN1, BOP1, ORC1, COG4, ISY1, TPT1, PHB2, TKT, SRCAP, EMC1, HSP90B1, DUSP1, VPS16, RPL38, PPP4C, SRP68, AK2, GET4, COX6B1, RBM22, DDX51, ABCB5, COX15, EXOSC7, UBE4B, PGM2, PI4KB, SEC63, CCT6A, DAB2, DDX52, MED18, NUF2, ATG3, CLK3, WDR3, RBM25, TIMM9, SNU13, APP, POP1, MMGT1, MCM7, POLR2G, POLR2E, TMEM147, MDM2, COX11, MZT1, NSUN2, ARV1, SEPSECS, RRP9, RFC4, SNRPC, HDAC1, RPN2, RPL23, NOL10, AMT, COQ4, CHD1, OXA1L, EIF3B, SMC6, HMGB2, SENP1, TAMALIN, SF1, MCM4, DDX19B, ADSL, PDX1, DNAJC19, PIGO, CDC40, DNA2, POLR2I, DPH6, NEK1, DHX8, GLO1, RPL32, SENP2, EXOSC9, RPL36, NOP56, SDHB, CIAPIN1, RPS11, METAP2, WNK3, NEDD8, DKC1, MCMBP, SEC24A, CETN2, ZDHHC7, PNO1, TIMM10, TMEM43, PARK7, RTN1, DPH7, SRPK2, STAT2, ADA2, GAPDH, PRKG1, PSMC2, STX6, MED14, PRMT1, STK3, PLAA, NCBP2, PLVAP, UCHL3, EIF3M, CARM1, COASY, POFUT2, SRSF4, MPHOSPH10, ISYNA1, ALDOB, PCK2, SSB, UTP4, UQCRQ, AQP2, NFS1

Column: ppat.1012823.s008.xlsx-ERFC_p-values-Protein_Name
Genes (545): PAIP1, CCT6A, NMNAT1, EMC7, GET4, WDR26, NOL10, CNOT1, PRPF3, SNRPD3, PSMC2, HPRT1, CFAP251, RPL3, DKC1, SEC61B, EMC1, SNRPE, PSMD14, DHX36, CCL4, MMGT1, SENP1, VMP1, MCM5, PWP2, ALDOB, SASS6, UQCRQ, GAPDH, PREB, POLR2H, VIT, CIAO1, SUPT6H, GAR1, NAPRT, HAT1, SPC25, MCM6, RPL21, SF3A2, USP14, TAF7, DPH2, RSPH9, RFC2, PSMD3, SOD2, CCL19, MORN1, SDHB, NEDD8, XAB2, DUSP12, SDHD, PNP, SEC13, UQCR10, UQCRC1, MCM2, COG4, CSE1L, PRPF19, POLR2E, EXOSC9, RPS3A, KAT2A, CEP135, SART1, EIF3E, GK, PI4KB, SRP72, ADA, RFC5, EIF4G1, EIF3G, BCKDHB, DPH7, PSD, BRIP1, GRWD1, EXOSC3, UPF1, SUPT4H1, CAMLG, CDIPT, DDX17, SRPK1, TRMT1, SF1, EIF3B, SMARCA1, MORC1, PSMC4, BTF3, TBL3, ALYREF, RPL27, GMPS, TOMM40, UPF2, ABCB5, TRAPPC8, NMD3, NAB2, SKP1, SEC61A1, GTF2H4, MCM3, SETD7, SMC4, RAB18, RNF5, USP13, GTF2H3, EMC4, SEPSECS, RAB6A, WIPI1, ROMO1, PRMT1, NCR1, UQCRC2, DDX42, GLO1, HM13, RRP9, POLR2I, WNK3, EIF3D, RPS24, RPL31, ARF1, PIKFYVE, SLC35A2, NUF2, RER1, SNRNP200, REEP5, PPOX, TMEM147, PGM2, UBA2, PTH2, TPT1, NFS1, WRN, TMEM171, TRAPPC4, RPL32, DNLZ, CNOT9, VPS29, PEPC, EMC2, TIMM9, HSPD1, CETN2, ORC2, ARFGAP2, GTPBP4, CLK3, MCM4, RPL23, NOP2, ABCG2, PABPC3, HINT1, SUPT5H, RPL38, SEC24A, POLR1C, NPLOC4, CWC22, POLR2A, VPS16, CCT8, HACD1, DDX39B, EFTUD2, CARM1, UMPS, DGAT1, MIF, COX15, COX17, EMC3, COG2, GLUD1, ABCE1, SF3B2, SF3A3, LSG1, NCAPG2, COX6A1, RPS11, CTDSP1, CYP24A1, EIF3A, SHOC2, EIF3K, TSR1, PES1, RPA2, RPL4, UQCRB, RPS18, CWC15, RPL6, RBM22, POLR3B, SRP19, CDC5L, COASY, RAD51, TMCO1, ARFGAP1, RTCB, MAPK1, SENP2, DHX9, MDM2, NOP58, HDAC2, NIP7, GRN, EIF5, ELP3, ABCB4, NEK1, DPH6, SAMM50, RPS15, AGXT, BDP1, SMC2, DCP2, PTS, VPS26A, SRCAP, HMGB4, AHSA1, TGFBR2, ERH, BUD13, CELF1, GOT1, NUBP1, TOMM22, LCMT2, ORC5, CDC40, ROM1, SRP14, SEC24B, PHB1, PDX1, RPS21, EMC8, COQ5, METAP2, ORC1, PDXK, ADA2, PARK7, LSM4, SACM1L, PNKP, RAB2A, TRAF3IP2, PRPF31, U2AF2, HSP90B1, CTPS1, GP2, PRKG1, PCK2, PPP3R1, NDC80, NSUN3, VPS53, SRPRB, FLNA, MED11, COXFA4, COX6B1, ERCC3, PPEF1, DDX23, WDR3, CHAF1A, APEX1, PTPA, CCT2, ATXN3, CCDC124, PLAA, CETN3, GAK, TCF25, ISY1, POLR2C, PLVAP, TIMM17A, UQCRH, GBP2, STX6, DAB2, GFM2, PSMC5, TEP1, KDELR1, DLC1, SCO1, SF3B6, SMC1A, NCBP2, TIMM23, STK3, SF3A1, U2SURP, PIGO, YIF1A, USP39, RACK1, ADSL, RPL34, ISCU, CCT3, BNIP1, VPS45, UPF3B, LRR1, SRP54, CFAP52, RBM25, EIF3H, SUB1, DNM2, RBX1, STX16, CHAF1B, POLR2F, DDX60, EGLN2, AK2, PEX19, SNRPA, AQR, AP1M1, VPS52, ISYNA1, CFAP57, SAP18, RPS10, RTN1, ZNG1A, MCMBP, SRSF4, OLA1, CETN1, NEMF, PRMT5, RPL37, DHX15, WDR36, EXOSC4, PTBP1, AURKA, OAT, CDC6, UBE2I, RPN2, SNRPD1, WDR12, RFC4, EBNA1BP2, AMT, MED14, SF3B3, SNRPC, RPS2, RPL36, MCM7, CIAPIN1, SMC3, SF3B4, SNRNP40, CHD1, RANBP1, EMC6, HMGB3, BCKDHA, RPS4X, PPA1, RPA3, ADSS2, DHX8, SYVN1, MSH6, CELF2, EIF3F, CLC, RPA1, BOP1, CTU2, DHODH, SRSF12, AK1, CS, RPS26, RPS27, HDAC1, TRMT112, SPC24, SRP9, HSPE1, GCG, UBE2N, PGM1, PIGK, APP, ORC4, SRP68, TOP2A, EIF5A, FEN1, TKT, UTP15, MDH2, SLC17A1, RFC3, PLRG1, ZNF335, EGLN1, DHX38, DBR1, COX5B, TRAPPC3, HSPA1A, VPS35, RPN1, CCT5, EXOSC10, CNOT2, EYA1, GLS, TRA2B, LSM7, NCAPD3, SF3B1, HMGB1, CCT4, VPS18, TGFBRAP1, NMT1, PRPF8, PABPC1, THOC2, USE1, CPSF3, EXOSC7, PTGES3, DDX41, KIF11, DDX19B, RPS12, EIF3M, RFC1, LSM2, DIS3, WDR70, DPH5, UCHL3, GARS1, LSM3, UROD, SNRPD2, NCAPH, APEH, HMGB2, AURKB, AIFM1, EIF4A3, RPL35, DBT, POLR2B, UTP4, TIMM8A, PABPN1, EIF3L, H2BC21, NUTF2, TCP1, NSF, EIF3C, FH, GLRX, CEP120, GCH1, GET3, PRPF4, CCT7, PDK1, SNRPG, PRPF6, PRL, RRM1, ZDHHC7, POLR2J, SNU13, YRDC, NUP205, SDHA, NTF4, TARS1, RPS9, PELO, EDF1, SNRPF, POLR2G, EIF3I, UBP1, CYP19A1, URM1, GCN1, SEC63, DDX1, DDI1, MBOAT2, TSN, RPS19, SHPRH, SCFD1, DDX51, PHB2, WTAP, U2AF1, UFD1, FLVCR2, NOP56, CUL1, UBE4B

Column: ppat.1012823.s008.xlsx-Compiled_Compare_With_Lit-Protein_Name; ppat.1012823.s008.xlsx-Compiled_Compare_With_Lit-Protein_Name_1
Genes (704): AGBL2, BOP1, METAP2, ISY1, STX16, CDC20, BUD13, CCT2, DDX39B, EXOSC9, HAT1, KAT2A, MAK16, LRR1, KRT1, SLU7, COX15, AP1M1, MCM6, NEK3, EIF3A, PNP, ABCB4, PTS, USP14, SCFD1, GNPNAT1, POLR2J, BUD31, TIMM17A, EIF3L, LYRM4, POLR2B, SACM1L, NSUN3, SSB, RNF5, PSMC5, MCM7, TOP2A, DNLZ, ISCA1, EXOSC10, ATRX, SKA1, PDXK, SART1, CLK1, URM1, DDX51, SEPSECS, CCDC124, DIS3, CARM1, RRM1, PRPF8, RACK1, NUTF2, SRPK2, UQCRB, LSM3, PABPN1, TIMM9, NDC80, AGXT, RPS18, NUBP1, EIF3I, EIF3G, SF3B6, SENP1, UTP6, PROK2, DUSP12, SEC24B, DHX38, TARS1, NOP2, TRAPPC2, GTPBP4, POR, WBP1, DHX9, UBE2I, MPV17, SUPT5H, CIAPIN1, FH, POFUT2, SLC35A2, DDX42, RIOK2, MBOAT2, DAB2, PHB1, ERCC3, SRSF4, HPRT1, WBP11, COX6B1, TRAPPC4, SHOC2, NSF, ADSS2, VPS29, MAGEH1, HSPE1, CNOT9, UPF1, NEDD8, WNK3, POLR2F, TEP1, NCAPG2, TOMM22, PI4KB, RPS10, PEX19, PAIP1, OXA1L, MED14, COG3, DBR1, CWC22, CNOT1, RPN1, TRA2B, CETN2, RAB18, ABCG2, BET1, SLC25A26, RPL32, CYP26A1, SNRPG, OSGEP, UQCRC2, CCT4, NSUN2, PABPC1, CSE1L, CTU1, PNKP, UQCRQ, SRSF12, OMD, LCMT2, PTH2, PPP3R1, CLC, EFTUD2, SRPK1, SNRNP40, TPRKB, SNRPF, CYP19A1, PWP1, VPS53, PPA1, ATP23, ZNG1A, TAMALIN, APEH, SMC4, POP1, AQP2, PRMT1, GLS, NCAPH, CFAP251, PIGK, UBA2, NEK2, SNRPB2, SGMS2, RPL34, DNAJC5, RPA3, CUL1, PRMT5, RFC5, RPS3A, PRPF19, PABPC3, HMGB1, GOT1, PTPA, RANBP1, VWA1, U2SURP, PEPC, RBX1, PPP4C, BCKDHA, SF3A2, HINT1, PCK2, EIF4A3, VPS11, UNG, PELO, NCBP2, APP, TGFBRAP1, COXFA4, PSMD14, HSPA1A, COG2, MIF, PRL, LSG1, TKT, PARN, EDF1, EIF3M, COQ3, DDX19B, SMC5, USE1, CWC15, SUPT6H, GCG, MOCS3, WDR70, MED11, CDC40, SHPRH, SMC3, RPL4, MAPK1, PARK7, CETN1, DDI1, KRIT1, SDHB, SRP9, EXOSC4, CHAF1B, WDR82, MPHOSPH10, ORC2, UPF3B, CYP24A1, WIPI1, RTN1, TIMM8A, PSMD3, CETN3, CCT8, MED7, SRP72, CLK3, DMC1, FEN1, COQ5, NIP7, PGM2, SF3B3, RPS27, KIN, CPO, EXOSC3, TIMM44, PRPF4, ANXA2, TAF7, SEC61A1, SF3B4, APEX1, PIGL, CCT5, ROM1, RPL27, CIAO1, SF1, DNAJC19, RPL35, SCO1, GTF2H3, KMT5A, SUB1, ERH, GPAA1, ABCB7, PWP2, RPF1, CNOT2, PTGES3, ZDHHC2, DDX23, SAMM50, PRPF6, TRAF3IP2, YRDC, DUSP1, PLAA, ELP3, UCHL3, GMPS, EIF3H, MDH2, EYA1, UROD, EIF4G1, KDM1B, TOMM7, TOMM40, SRPRB, WDR36, WRN, SRP14, EMC2, EMG1, PIGA, TMEM171, CAMLG, RPL6, ADA, RPS21, PHB2, ARFGAP1, PRPF31, RPA2, GP2, EXOSC6, VPS26A, CHAF1A, HSPD1, TRMT1, WDR26, USP13, PSMC4, SENP2, EIF5A, UQCRC1, EXOSC1, PIGQ, ZNF335, SCD, EMC6, SMC6, XAB2, RPS12, MBD5, DNMT1, ZDHHC9, DNM2, TCF25, CELF1, REEP5, GLRX, GFM2, UBE4B, VMP1, CFAP57, CHD1, VIT, HM13, USP39, STAT2, U2AF2, CTDSP1, RRS1, RPS2, SPC24, SRP68, CPSF3, TRMT112, MCM5, RPS26, GET4, LSM7, SEC24A, MCM8, TRAPPC3, OSBPL2, DDX41, CDC50A, PANK1, POLR2C, RAD50, SKP1, UTP15, EMC7, DDX1, TMEM147, LSM2, CCL4, NOL10, PNO1, IMP4, PLRG1, CCT7, CDSN, BNIP1, SNRPD3, GTF2H4, EMC4, ARF1, RPL31, ZDHHC7, MCM3, RBM25, UQCR10, PPOX, GLO1, ORC1, BDP1, RPN2, DNA2, NMNAT1, PES1, ERCC2, GK, TSR1, VPS52, TMEM43, AIFM1, RAD51, PDX1, NMT1, COQ4, MRE11, PDK1, WDR3, WDR12, ADSL, PREB, MED4, ORC5, VPS18, VPS4A, PPEF1, RFC4, LSM4, RBM34, PRPF3, HDAC2, SDHD, DPM1, GMDS, HCCS, CTPS1, EIF3E, UPF2, WTAP, BCKDHB, CEP135, DHX8, HMGB3, PRKG1, PTBP1, SNRPE, ATXN3, CCT3, PANK2, VPS51, NTF4, CCT6A, KIF11, EIF5, SLC17A1, GARS1, AURKA, VPS35, DHX36, UFD1, PLVAP, DPH2, PPCS, BRIP1, CEP120, TIMM23, HDAC1, COX11, ALYREF, SF3A1, GET3, RPA1, HACD1, CDIPT, BTF3, NFU1, SNRPD2, MMGT1, RPL23, SOFU1, RPS11, DGAT1, SF3B5, CLP1, ABCB5, DDX60, ORC4, CHMP2A, ATG7, MED17, ZDHHC5, RFC3, MED18, MORN1, NOP58, RPS19, EMC8, RAB2A, OAT, PIKFYVE, TRAPPC1, POLR2H, TMCO1, RPS4X, TBL3, NOP10, EIF3F, STX6, POLR3B, NEMF, MORC1, PEBP1, VPS45, CDC27, SMC1A, MDM2, RPL38, SNRPD1, SF3B2, FCF1, YIF1A, SDHA, NAB2, RPL3, RFC2, GCH1, U2AF1, EEFSEC, MED10, GAR1, SAP18, ABCE1, SEC13, STK3, NFS1, NAPRT, RPS9, NMD3, RPL36, CCL19, HMGB2, EMC3, MED6, CELF2, TPT1, RCL1, SMC2, RPL21, GAK, COX5B, GAPDH, DPYSL3, MCM4, SETD7, MED20, SPC25, POLR2G, RRP9, DNAAF10, TGFBR2, NOP56, GLUD1, SEC63, RPL37, TIMM10, SNRNP200, SRCAP, AHSA1, POLR2E, DKC1, SMARCA1, EIF3D, THOC2, FBN1, CS, PGM1, RTCB, KDM1A, COASY, SF3B1, HPSE2, SRP19, MCM2, DBT, MZT1, COX6A1, GBP2, UBE2N, SNRPC, HSP90B1, PIGM, SKA3, SNU13, SOD2, EBNA1BP2, EGLN2, NUP205, NEK4, CNOT4, GRN, NEK1, NPLOC4, EGLN1, COX17, AQR, TRAPPC8, SMPD2, FLNA, GCN1, DHODH, NCAPD3, TRMT61A, FLVCR2, SF3A3, EIF3K, NUF2, PSMC2, EIF3B, AK1, CDC6, SUPT4H1, DDX17, TP53RK, AURKB, LSM1, DLC1, UMPS, PIGO, CEP72, KRR1, SNRPA, CFAP52, DPH6, RAB6A, DCP2, POLR1C, ARV1, WDR46, RER1, RPS15, SEC61B, ALDOB, HAS1, UQCRH, ROMO1, SYVN1, KRI1, OLA1, TCP1, HMGB4, DDX52, SGMS1, MPC2, ADA2, DHX15, UTP4, SKA2, POLR2I, TSN, GLTP, KDELR1, RBM22, ISYNA1, EIF3C, MRPL23, UBP1, EMC1, COG4, TOP3A, DPH7, AMT, TIMM50, RSPH9, RFC1, ZDHHC3, DPH5, ATG3, VPS16, H2BC21, SRP54, SASS6, RPS24, POLR2A, SLC5A7, CDC5L, ARFGAP2, EXOSC7, AK2, PSD, CTU2, NCR1, AURKC, MSH6, MCMBP, TIMM13, ISCU, GRWD1

Column: ppat.1012823.s010.xlsx-F-TIN_40-Gene_Name_or_Symbol
Genes (10): TP53RK, NEK3, MED21, CEP135, RFC5, MIF, EIF3I, MAPK1, CEP72, UMPS

Column: ppat.1012823.s010.xlsx-Z-TIN_40-Gene_Name_or_Symbol
Genes (117): GCG, SUB1, BNIP1, SRP9, DPH3, SEC61A1, RTN1, DIABLO, MAK16, BOP1, SART1, NAB2, WRAP73, U2AF1, NUF2, STK3, EIF4G1, DDX41, SLBP, NOP56, TIMM23, HCCS, DDX39B, SF3A2, USP14, SRSF4, NPLOC4, PTH2, EIF3A, ERH, TMEM147, RPA1, PIGA, NEMF, DPH7, PCK2, SRPRB, ARFGAP2, HSP90B1, OLA1, EIF5, PSMC4, PRPF3, GAR1, EIF3F, RTCB, HSPA1A, WTAP, RPL17, ORC5, CHAF1B, CCT3, LSM1, NEK1, CHD1, URM1, OMD, GMPS, ALG13, PPP4C, HM13, HSPD1, RRS1, COQ2, SNRPC, TAF7, RAB18, POLR2E, PSMC5, GTF2H4, PSMD14, GLUD1, PHB2, TIMM22, CCT4, CNOT2, PRPF18, CCT2, BDP1, HAS1, PRPF38A, DBT, TIMM44, SF3B2, PIGL, NFU1, DHX15, PDCD11, ZNHIT3, UQCRC1, SPC25, ATXN3, PLP1, COX14, PGM2, CS, FH, SPPL3, APP, TRAPPC3, DNLZ, STX6, SGMS1, STX16, RBM34, PIGH, MPC2, DBR1, KRI1, ZNF335, SPC24, ZDHHC8, BCKDHB, BRF1, SEC13, PRPF31, CTPS1

Column: ppat.1012823.s010.xlsx-Both_TIN_40-Gene_Name_or_Symbol
Genes (182): SOD2, CCL4, RPS19, ISCU, GBP2, GAPDH, RPL4, TPT1, PGM1, PABPN1, RPA3, AK1, TRA2B, TCP1, RAB2A, RRM1, UQCRB, REEP5, ATG12, NEDD8, PARK7, POMP, RFC2, HSPE1, TRAF3IP2, OAT, BCKDHA, CYP19A1, DDX17, RFC1, PTGES3, BTF3, AURKA, COQ3, GK, PSMC2, RPL32, AK2, MCM6, SNRPF, EIF5A, ANAPC11, EIF3G, RPL31, CHAF1A, ATG3, DMC1, RPS3A, TRMT112, SNRPG, ADSS2, ALYREF, POLR2G, SLC31A2, UBE2N, RPL38, ORC2, UBE2I, CLK3, RPL37, RPL3, MMGT1, DNAJC19, RANBP1, SRSF12, NEK4, ARFGAP1, MCM5, TKT, COXFA4, NIP7, ZDHHC3, GLTP, POLR2F, RPS9, PABPC1, SF1, RPS24, ZDHHC2, VMP1, CCL19, KRIT1, MCM2, ISY1, MPC1, SETD7, ROMO1, RNF5, RFC4, RPS18, CELF1, BRI3, PTPA, SNU13, H2BC21, PNP, RPS15, EDF1, APEX1, RAB6A, HMGB1, CDSN, HINT1, RPS10, RPS21, RPS27, RPL36, CENPA, RPS2, LYRM4, RPL35, RACK1, SRP19, MZT1, HMGB4, CIAPIN1, COX5B, RPS12, RBX1, LSM4, RPL23, HDAC1, PLVAP, SKP1, TAF10, PPP3R1, COX6A1, FBN1, SLU7, GLRX, TIMM13, MCM4, HPRT1, SNRPD3, ANAPC10, RFC3, CWC15, GOT1, PPA1, ORC1, RPL21, RPS4X, CETN1, BET1, CETN3, RBM22, ADA, UQCRQ, SF3B6, ALDOB, MYCBP, RER1, UFD1, APEH, TMA7, UQCRH, MCM7, ARF1, POLR2H, SF3B5, NUTF2, RPL6, DLC1, SDHD, TERF1, FEN1, TMEM43, NOP58, CCT5, RPL29, PRL, RPS11, RPL34, ZDHHC7, SEC61B, COX17, CETN2, RPL27, MED22, RPS26, HMGB2, COASY

Column: ppat.1012823.s010.xlsx-Pass_TIN_for_TR-Gene_Name_or_Symbol
Genes (309): HSPA1A, BCKDHA, RTCB, RPL29, CELF1, ATG12, MYCBP, PHB2, CETN2, TRMT112, HSPD1, APEX1, HINT1, ORC5, RAB6A, CLK3, CHAF1B, PNP, RPS18, FEN1, BCKDHB, OLA1, CIAPIN1, RPA3, CS, TMA7, CCL19, EIF3A, RTN1, TRA2B, AURKA, RPL37, HM13, COX14, ISY1, RPL27, CYP19A1, UQCRH, PLP1, APEH, SRP19, PABPC1, PCK2, TAF10, CENPA, MPC2, RPL32, GAR1, RPL17, NEK4, EIF5A, DDX41, SEC61B, NFU1, TIMM44, RFC3, COXFA4, CHAF1A, RPS4X, HSP90B1, COX17, EIF4G1, SART1, U2AF1, NOP56, HMGB4, SLU7, NEK1, STK3, SGMS1, FH, SLBP, RPS10, EIF3F, BRI3, GLTP, SF3B2, SNRPG, ORC1, SF1, ALDOB, DBT, RPL4, GLUD1, UBE2I, TP53RK, TCP1, REEP5, APP, HCCS, ARFGAP1, POLR2H, MZT1, MMGT1, HAS1, DPH3, PPP3R1, RANBP1, RBM34, ANAPC11, CETN3, PSMC4, CNOT2, CCT2, RPL35, SRSF4, RPS12, BRF1, RPS19, RPS24, NEMF, EIF5, TIMM13, TAF7, NAB2, EIF3G, ZDHHC2, MCM7, NUF2, SNU13, KRIT1, RNF5, ZDHHC8, ALG13, AK2, DLC1, SPPL3, SDHD, PGM2, POMP, VMP1, OMD, DNLZ, BNIP1, PIGA, ORC2, ARFGAP2, FBN1, NOP58, BOP1, MAPK1, HDAC1, DNAJC19, SNRPC, TIMM23, RPS27, ADA, SRSF12, HPRT1, GBP2, DDX39B, RFC2, GMPS, SUB1, ZNHIT3, DPH7, SEC13, SETD7, SNRPD3, NEDD8, SNRPF, TMEM43, RPL3, USP14, PSMC5, POLR2G, SF3B6, POLR2F, RAB18, TPT1, UQCRB, SF3B5, ALYREF, MED21, LSM1, TKT, PABPN1, GK, PPA1, HMGB1, ZDHHC7, PGM1, CCT5, COX5B, COASY, MAK16, GOT1, PLVAP, RPL34, ISCU, GLRX, DMC1, NUTF2, AK1, ARF1, LSM4, CEP135, COQ2, WRAP73, URM1, PPP4C, RPA1, MIF, CTPS1, ROMO1, RPS2, DIABLO, RPL36, RPS26, GCG, RRS1, UMPS, GTF2H4, RFC5, DDX17, GAPDH, RPL23, ERH, PIGL, ANAPC10, COQ3, ZNF335, CCL4, SRP9, RPS21, RPL6, NPLOC4, PSMD14, RFC1, RACK1, STX16, EIF3I, MCM4, RER1, UQCRC1, CWC15, ATG3, CCT3, CETN1, BDP1, MCM6, CEP72, TIMM22, RPL21, UQCRQ, PTGES3, SOD2, SF3A2, NEK3, SKP1, COX6A1, TMEM147, PTPA, STX6, PRL, MCM5, CHD1, WTAP, EDF1, UBE2N, MCM2, SLC31A2, RRM1, ADSS2, RBX1, BET1, RPS15, RAB2A, H2BC21, RBM22, TRAPPC3, PSMC2, PRPF31, HMGB2, DBR1, RPS11, SPC25, PIGH, BTF3, HSPE1, PARK7, PRPF38A, TRAF3IP2, RPL38, RPS3A, SEC61A1, KRI1, SRPRB, SPC24, LYRM4, POLR2E, DHX15, TERF1, NIP7, PTH2, CDSN, OAT, ATXN3, RFC4, PDCD11, PRPF18, UFD1, MPC1, PRPF3, MED22, RPL31, RPS9, CCT4, ZDHHC3

Column: ppat.1012823.s010.xlsx-TR198_List-Gene_Name_or_Symbol
Genes (44): SEC61A1, BNIP1, PRPF31, NEMF, UQCRH, CS, SETD7, DMC1, SEC61B, APEH, UQCRB, OMD, LSM4, ARFGAP2, DNLZ, SPC25, FH, DDX41, DBT, FBN1, NEK4, COASY, TMEM43, ZDHHC3, SRP9, COX5B, GLTP, HINT1, GLRX, MMGT1, COX6A1, DBR1, COXFA4, ZDHHC7, UQCRQ, KRIT1, PCK2, TMEM147, RPA1, MPC2, POLR2G, POLR2F, PIGL, HMGB2

Column: ppat.1012823.s010.xlsx-RNA_Values_for_Fig_3-Gene_Name_or_Symbol
Genes (341): SEC13, HM13, ISY1, RPL31, HDAC1, ZNF335, EIF5, HSPE1, RFC5, PIGA, TMEM147, GLRX, COX5B, PCK2, RPS24, RFC2, BTF3, WTAP, CEP72, FH, ROM1, APP, BOP1, GMPS, NEK1, RFC1, ANAPC11, RPS2, CHD1, TERF1, NAB2, CWC15, RPS26, MCM7, CCL19, RRS1, ATXN3, STX16, EIF3I, PIGH, LSM7, GLUD1, CMC1, RPS27, SNRPG, PSMC5, RNF5, BRF1, RPS9, MCM4, EIF3F, RACK1, PSMD14, GLTP, VWA1, RBM34, RPL38, COX17, CHAF1B, LSM1, ORC1, TIMM22, ALYREF, PRL, SRSF4, TPT1, SNRPD3, SLU7, AURKA, SKP1, STK3, VMP1, MCM5, TMA7, RPL6, MAPK1, CHAF1A, PTH2, KRIT1, RPL17, SRSF12, UBE2N, SGMS1, FEN1, NEK3, SDHD, RTN1, U2AF1, POLR2H, ADSS2, ZDHHC7, EIF5A, PHB2, RBM8A, CENPA, CS, HMGB2, ATG12, UQCR10, NFU1, MED22, SART1, BCKDHA, DHX15, ZDHHC9, DLC1, RPL34, CCT5, COQ3, CETN3, SRPRB, PSMC4, RAB2A, BDP1, MED11, TAF7, NEMF, MND1, HACD1, REEP5, DBT, ROMO1, STX6, COX6B1, PSD, NEK4, SNRPD2, HMGB4, SNU13, DDX41, RPA3, ARFGAP1, ZDHHC3, RPL23, TRA2B, ALDOB, RPL3, RPL37, HSPA1A, CLK3, SEC61B, PPP3R1, CCT4, DDX39B, RPL32, ISCU, LSM3, PDCD11, SF1, NPLOC4, TRAF3IP2, LSM2, TRAPPC3, HMGB1, CIAPIN1, CDIPT, ARF1, PGM1, AK2, GCG, RER1, DPH7, RPS10, RPS4X, CNOT2, HCCS, GTF2H4, EIF3G, GOT1, UQCRH, NUTF2, ERH, PRPF31, ADA, DNLZ, PABPC1, RPS15, MMGT1, OAT, TP53RK, MED21, RAB18, CELF1, UBE2I, PPA1, RPL29, SF3B5, MYCBP, SNRNP27, RAB6A, SF3A2, POLR2G, CETN1, GAPDH, PABPN1, SPC24, WRAP73, GAR1, RPS21, BRI3, NOP56, PRPF38A, DPH3, SRP19, POLR2E, CRIPT, RPL21, EIF3A, TKT, EIF4G1, RPS11, PPP4C, TIMM13, GBP2, PNP, TAF10, SNRPF, NIP7, IMP4, CTPS1, CCT2, ANAPC10, MIF, RPL27, PSMC2, FBN1, AGXT, PLP1, BET1, CDSN, HSPD1, OLA1, MCM6, POLR2F, KRI1, NSUN2, RPL4, RPS3A, HPRT1, DNAJC19, AK1, SPC25, MPC2, BNIP1, ZDHHC8, SF3B6, MZT1, RPS19, APEH, RPS12, RFC4, MPC1, MCM2, URM1, PGM2, SRP9, PIGL, LSM4, RTCB, FCF1, ORC2, SF3B2, TCP1, CCT3, TOMM7, UQCRQ, COX6A1, UFD1, OMD, TIMM23, TMEM43, ARFGAP2, PRPF18, TRMT112, LYRM4, SPPL3, ALG13, NOP10, ATG3, NOP58, DBR1, SETD7, MAK16, TMCO1, GAK, PARK7, DNTTIP2, RPL36, H2BC21, RAD51, CCL4, SLBP, RPS18, RBM22, EDF1, HINT1, DMC1, RPL35, SUB1, ORC5, SUPT4H1, SEC61A1, COASY, ZDHHC2, HSP90B1, PRPF3, TIMM44, HAS1, POMP, SOD2, RBX1, CYP19A1, ZNHIT3, EXOSC1, BCKDHB, USP14, DIABLO, RANBP1, CETN2, CEP135, GK, COXFA4, PTPA, COQ2, SLC31A2, SNRPC, POLR2K, COX14, RPA1, UQCRB, EMC8, PTGES3, PLVAP, RFC3, UQCRC1, APEX1, NEDD8, RRM1, DDX17, UMPS, NUF2
